Paper: PMC6211552
Gene lists read by software from the paper's tables and supplementary files (Rummagene). Names were converted to human gene symbols, whatever the organism studied; row order is not kept.

Column: v1.xml-Table_2-Gene
Genes (16): AHR DEF8 ERBIN FOXP1 HERC2 HLA-DQA1 IRF4 MC1R OCA2 PRKN RALY SEC16A SLC45A2 SRC ST3GAL1 TYR
